Paper: PMC3470785 (part 9 of 18)
Gene lists read by software from the paper's tables and supplementary files (Rummagene). Names were converted to human gene symbols, whatever the organism studied; row order is not kept.

Column: NIHMS377161-supplement-14.pdf-374-ZNF397OS
Genes (24): AP4E1, CREBBP, DDX60L, ERCC1, ESD, FOSL2, GPX8, PAPPA, PLEKHG4, PPP2R2C, RAB32, RIPK3, RPAIN, RSPO3, S1PR3, SEC16B, SERBP1, UQCR10, ZNF25, ZNF300, ZNF398, ZNF584, ZSCAN25, ZSCAN30

Column: NIHMS377161-supplement-14.pdf-375-BAG4
Genes (20): AKAP19, BLOC1S3, CTR9, DACT3, FAAP20, FREM1, H2AJ, HELZ2, HS3ST4, ISM2, N4BP2, PRELP, SLC52A3, SMIM11, SORCS1, TICAM2, TKT, UPB1, ZNF354C, ZNF775

Column: NIHMS377161-supplement-14.pdf-376-OVOS2
Genes (20): ANKRD52, DDIAS, DEPDC7, ELAVL2, EPB41L4A, FBXL19, FNIP1, ING5, KCNIP3, KCTD20, LOXL3, MAP7D2, MIB2, NFIX, PIF1, SAMD1, SDSL, STAM2, TLE1, ZC3HAV1L

Column: NIHMS377161-supplement-14.pdf-377-CAMK2N1
Genes (29): ALPK2, ALPK3, ANKRD11, BCL6B, BICDL1, CLDN11, DAB1, E2F2, EMILIN3, ENAH, GALNT6, GPRC5B, HEATR1, LRATD1, LRRC8C, LYPD6B, MORN4, NAA30, PI16, RBM43, SELENOH, SIX1, SOX12, SPIDR, TLE3, UBASH3B, UNC13D, UNK, WDR27

Column: NIHMS377161-supplement-14.pdf-378-ARHGAP20
Genes (24): AIFM2, AP1S2, ATF7IP2, CYP4V2, EEIG1, FBXO16, GLT8D1, KCNMA1, KIF9, LHFPL4, METRN, NAALADL1, NFKBIB, OSR1, OTULIN, PARD3B, PDCD2, PRKG1, PYROXD2, RHPN1, SCUBE3, SDAD1, SNRPN, STK10

Column: NIHMS377161-supplement-14.pdf-379-PLEKHA7
Genes (24): ABHD2, ARGLU1, ATAT1, CCDC191, CDAN1, CRIM1, EPG5, FOXA3, GALNT15, GPATCH11, IRX2, KLF9, MASTL, NSMCE4A, PPID, PPP1R9A, PURB, RBM15, SH3RF3, SLC44A1, TMEM219, USP9Y, ZNF219, ZNF319

Column: NIHMS377161-supplement-14.pdf-380-C1orf149
Genes (19): ANTXR2, CAMK2D, DPP10, FAM221A, FAM76A, KCNJ10, MIS18A, MXRA8, NALCN, NRXN1, ODF2L, RPRD1A, RTN4R, SACK1G, SAMD9, SGCB, SGCD, UBE2B, ZNF662

Column: NIHMS377161-supplement-14.pdf-381-TM9SF3
Genes (20): BICD1, CYYR1, DENND6B, HJV, LRG1, NOTUM, PCDH10, PCDH7, PEAR1, PPP1R1C, RASAL3, SLC45A3, SOCS7, SPIN4, TEP1, TLK2, TMEM201, XAF1, ZDHHC1, ZNF777

Column: NIHMS377161-supplement-14.pdf-382-P4HA3
Genes (29): ANXA11, BCORL1, CAPN12, CCNB1, CD59, CEP78, CLK4, CPED1, CYS1, FNIP1, GASK1A, GJC1, GRK3, GTF2IRD2, HAUS2, HCN3, HELQ, HNMT, KBTBD3, POPDC1, PRMT2, SCGB3A2, SGTB, SORCS2, THRB, TOX2, TXNDC17, ZCCHC12, ZNF37A

Column: NIHMS377161-supplement-14.pdf-383-ST3GAL2
Genes (13): FAM110B, HDAC4, MAZ, MTMR6, ORMDL1, PLBD2, POLR2J2, RBPMS2, REPIN1, RORC, SLC13A5, ST6GAL2, TCF4

Column: NIHMS377161-supplement-14.pdf-384-NUDT7
Genes (20): ABHD17B, ADAMTS7, ATOH8, BAIAP2L2, CCDC61, CDT1, CES4A, FAM162B, LRATD2, LRRC27, MAMDC2, PCM1, PHLDB3, RGL3, SH3RF2, SMARCB1, SPECC1, TET1, TSNARE1, VIL1

Column: NIHMS377161-supplement-14.pdf-385-Unnamed_1
Genes (21): CBL, CCDC24, DAB2IP, DIPK1B, DLG2, ENPP1, EPHA4, LACC1, MAP6, MED28, PPP1R3E, PRDM1, SHF, SLC25A42, TRERF1, TRNAU1AP, UGT8, WHAMM, WLS, ZNF362, ZNF711

Column: NIHMS377161-supplement-14.pdf-386-DSTYK
Genes (21): ARL17B, C17orf100, CAPN8, CCDC107, CCDC125, COL26A1, GPR68, IMMP1L, KATNB1, PLEKHB1, PRTG, RCAN3, SFT2D3, SLC25A13, SLC35F3, SNX20, SRGAP2C, SYT17, TRIM69, WSCD2, ZFX

Column: NIHMS377161-supplement-14.pdf-387-HNRNPA0
Genes (18): ABTB1, BBS1, CAMK2N1, CCNJ, CMKLR1, CNKSR2, DDX46, GPR39, JAM2, JPH1, NPRL3, PWWP3B, RIOX2, SIRT5, SLC14A1, UQCC3, VANGL1, ZNF397

Column: NIHMS377161-supplement-14.pdf-388-MRPL12
Genes (22): ANKH, ASCL2, C16orf89, CD44, COL1A2, FBLN7, FOXN3, GATAD2A, KCTD1, LIAT1, LNPK, NRG3, NRP2, PCGF5, PGM2L1, PRTG, SCN9A, SMYD4, TBCD, THEM4, TUT4, ZC3H12B

Column: NIHMS377161-supplement-14.pdf-389-SSBP4
Genes (19): ANKRD28, ANO5, CENPU, CRACDL, DAPL1, EPB41L5, EPHA7, FNBP4, GKAP1, IGSF9, ISYNA1, JPH3, KBTBD7, KLHL29, NADK2, RNASEL, SALL1, TMEM178A, TNFSF13

Column: NIHMS377161-supplement-14.pdf-390-SPATA18
Genes (27): ADAMTS5, ADO, AHRR, ARHGAP35, CADM4, CALHM6, FAM222B, GOLT1A, GRTP1, GTSE1, ID4, IHH, LIN28B, NKAPL, NRDC, NUCKS1, PARP10, PPP1R3F, RIMKLB, RTN4RL2, SEMA5A, SLC35E1, SPESP1, SRARP, STOX1, TWIST2, ZNF280B

Column: NIHMS377161-supplement-14.pdf-391-GLIS3
Genes (17): C18orf54, CYBA, DDAH1, DDX51, EBF1, GALK1, IFIT3, MICAL3, MYEF2, NEGR1, PCBP2, PRSS23, RBM47, SLC9B2, SRSF8, TMEM132A, TMEM88

Column: NIHMS377161-supplement-14.pdf-392-ANKDD1A
Genes (19): ACOT4, CARMIL3, CHDH, EFCAB14, FAM120C, GALNT5, LMO4, OSBPL11, PAWR, PGM2L1, SDR42E1, SLC15A4, STRBP, TCF21, TENT5B, U2AF2, UNC79, WDR31, WNK2

Column: NIHMS377161-supplement-14.pdf-393-MOBKL2B
Genes (19): ADAMTSL1, BBS12, BIVM, FOLR2, INO80C, INTS10, IRX3, LRRK2, NRXN3, RIC8B, SALL4, SOBP, TAFA5, TBX3, THRB, TMEM139, TRA2A, UBA2, VPS53

Column: NIHMS377161-supplement-14.pdf-394-MSH3
Genes (20): AMIGO3, C2CD4B, CSTF3, DERL3, FECH, GABRB3, HS6ST3, LONP2, MAPK8, MIS18A, N4BP2L1, PHETA1, SLC39A3, SMTNL2, SNAPC3, TMEM220, TOR4A, UQCC1, ZBTB42, ZNF738

Column: NIHMS377161-supplement-14.pdf-395-FOXS1
Genes (20): A1BG, ANO4, C15orf61, DACT3, DAZAP1, DNAI4, GLT1D1, MAVS, NCAM1, PROSER2, SLCO3A1, TBCD, TERF2, TIGD3, TIGD5, USP48, VEPH1, ZNF207, ZNF438, ZNF608

Column: NIHMS377161-supplement-14.pdf-396-Unnamed_1
Genes (18): CNTN3, FNDC3B, GDF15, IQSEC2, KCTD21, KDSR, KLF12, NICOL1, NMNAT1, NUCB2, NUDT4B, OBSCN, PDPK1, RMDN1, RNF34, WIPF3, ZDHHC22, ZNF10

Column: NIHMS377161-supplement-14.pdf-397-RPS15A
Genes (20): ADGRG5, B4GALNT3, BNC2, C12orf60, C5orf34, CCDC40, CD109, CHDH, EVC2, FBXO3, GPRIN1, KLKB1, NCK1, PRRT1, QSER1, RAP1GDS1, SNX5, SPSB4, TRIM13, YJEFN3

Column: NIHMS377161-supplement-14.pdf-398-DTWD1
Genes (24): AARS2, CDCA7, CLCC1, EVA1B, FAM124A, FDXACB1, GDNF, GJD3, HS6ST2, HSPA5, JMJD1C, NFIA, OSGEPL1, PRIMA1, PROSER2, RAB39B, RAPGEF6, SAMD9L, SLC30A2, SRRM4, SVIP, SYTL4, TICRR, ZNF264

Column: NIHMS377161-supplement-14.pdf-399-UBXN10
Genes (20): C1orf115, CFAP44, ERCC6, F2RL2, GFRA1, GRIA3, GUSB, HOXB13, HOXB8, KIAA1958, MSL1, OSM, PAK1, PDE7B, PHF20L1, PSTK, PTPN9, SGO2, SPRYD7, VSTM4

Column: NIHMS377161-supplement-14.pdf-400-TRIM4
Genes (19): ABHD16A, ARHGAP23, DOCK5, EXT1, GLIS3, HAPLN1, HCN4, HIC1, IRAG1, LRPPRC, NDE1, NFASC, NSMF, NSUN6, SCUBE3, SLC66A2, THAP9, TLCD5, ZNF561

Column: NIHMS377161-supplement-14.pdf-401-DOCK5
Genes (20): ADAMTS10, ARSI, CAPN15, CCDC138, EPB41L1, FOXK1, FYRD1, HIKESHI, LOC730098, MOSMO, MYOM3, NFAM1, NFIB, NUDT6, ORAI2, RAB7B, SCUBE3, SEC14L2, SEL1L, VPS26B

Column: NIHMS377161-supplement-14.pdf-402-LATS2
Genes (16): CHPT1, CUL5, DLD, DUSP15, ERF, GALNT16, GPR161, HAS2, HPS6, NRP2, PLEKHG4B, SCGB3A1, SMTNL1, TBX15, XKRX, ZNF469

Column: NIHMS377161-supplement-14.pdf-403-455
Genes (20): ACY3, ARHGEF39, BAG6, CELF5, CHDH, DKK3, FAM124A, HS2ST1, HSPB9, ICA1L, IRX1, LYZL2, MCHR1, MPI, PCBP3, PDE7A, RSU1, SHISA2, TMEM52, UBIAD1

Column: NIHMS377161-supplement-14.pdf-404-KCNC3
Genes (18): ACSM2A, AFDN, BLOC1S3, DLL3, DUOXA2, ELK4, FGD4, IMMP1L, KANSL1L, KLF9, KSR2, RASGEF1A, SLC7A3, STXBP6, TSPAN12, USP28, ZNF678, ZNF703

Column: NIHMS377161-supplement-14.pdf-405-Unnamed_1
Genes (18): ABCC3, ANKRD60, ARAF, ATP2A1, BBS5, BNC2, CALN1, CAMK2N2, CISD3, FNDC5, IGSF10, ITGB4, LGR4, MOSMO, NKAIN4, PKHD1L1, SORL1, SPATA18

Column: NIHMS377161-supplement-14.pdf-406-Unnamed_1
Genes (14): ADCY4, ARHGAP24, CAMK2D, FAAH2, GCNT2, GEMIN8, RPRD1B, SGCD, SNX14, SORD, TTC39C, ZFY, ZNF280B, ZNF683

Column: NIHMS377161-supplement-14.pdf-407-ARHGAP24
Genes (25): ACRBP, AKAP5, ASPDH, BAG2, BEND4, C2CD4C, CDC14B, CEP19, DHX30, DNAJC21, FRMD5, GPRC5C, HAPLN1, METTL26, MGA, NALF1, NXPH2, PRMT8, SIX1, SPG7, STAC3, TACR1, TDRP, TTLL3, ZDHHC4

Column: NIHMS377161-supplement-14.pdf-408-NODAL
Genes (17): AP1AR, APBB1IP, ATF5, BTNL9, DSTN, FAM181B, FIBIN, FMN2, FREM2, GLTPD2, IGDCC3, KLF15, PLA2G12B, STK11, TAF1B, USP2, ZNF233

Column: NIHMS377161-supplement-14.pdf-409-PALM3
Genes (14): ANKRD35, ARID2, ARX, C16orf82, CDAN1, CFAP276, EFHC1, FUS, POLH, RAPH1, SELENOH, SPACA4, STK11, TRIM36

Column: NIHMS377161-supplement-14.pdf-410-LOC728012
Genes (20): ALDH1L2, BEND6, CDK6, EXOC3L4, FAM133A, FKBP7, GPR155, KLRG2, MYORG, OCA2, PPP1R3F, PTBP1, PTGER1, SMARCD3, SPATA46, TPPP2, TTLL11, YIF1B, ZGRF1, ZSCAN2

Column: NIHMS377161-supplement-14.pdf-411-CLEC16A
Genes (16): BHLHE41, CCDC88C, CTSC, DOT1L, DTWD2, EID3, FAM163A, FRZB, MPRIP, NCOA1, PATE1, PDE3B, PRKAG2, SPPL2C, STT3B, TCERG1L

Column: NIHMS377161-supplement-14.pdf-412-8
Genes (18): ATP8A2, C20orf141, C8orf34, DHDH, DPPA3, FOXH1, GRIN2A, HYCC1, LHFPL6, MRO, ORAI2, PAGE2B, PLPPR5, RAB3IP, RASGRP4, SPACA7, UNC5D, ZNF333

Column: NIHMS377161-supplement-14.pdf-413-Unnamed_1
Genes (11): APOC2, CFAP107, CFAP68, CNTD1, NNMT, PLAAT5, PLEKHA8, SLC35F3, SLC6A19, TECR, ZYG11A

Column: NIHMS377161-supplement-14.pdf-414-MANEAL
Genes (18): ARG1, CFAP299, CT47A10, CT47A11, CT47A9, DPF1, GATM, GBP1, KLK3, MARK1, MUCL3, PAX3, REG3G, RNF31, SLC25A29, SPMIP5, SUN3, TIMP2

Column: NIHMS377161-supplement-14.pdf-415-Unnamed_1
Genes (26): ANGPTL1, CAPS, CENPH, COL12A1, ELP2, FBXO6, FFAR1, HOXB4, JAM3, KCNJ11, MGST1, MIXL1, OTX2, PCDHB2, PIGG, POLR3A, PRM3, RBP2, RIDA, S1PR3, SEPSECS, SMPD3, TAL2, TOR1AIP2, USF1, WNT3

Column: NIHMS377161-supplement-14.pdf-416-KCNIP3
Genes (29): AARS2, ARFGEF3, ATF7IP, BRWD1, CAMK2D, CIP2A, COX19, CTLA4, DDX55, DMGDH, DMRT3, EOMES, FGF11, GALNT4, IRAK2, JCAD, KLK4, LARP1B, NTF4, PDCD7, PHF12, RAB11FIP1, RAVER2, RBM33, STON1, TUBD1, USP28, ZNF207, ZNF875

Column: NIHMS377161-supplement-14.pdf-417-LRP10
Genes (26): ARHGAP23, BMPR2, BPTF, CNTROB, COL12A1, DCAF17, DENR, EPS15L1, FILIP1, HES2, HOXC9, HOXD8, KIAA1755, KIF21A, LRRCC1, ODF2L, PALD1, SASS6, SGO1, TECPR1, TENM2, TRAF3IP3, TRIM56, UBE2F, ZDHHC18, ZFHX2

Column: NIHMS377161-supplement-14.pdf-418-KIAA1618
Genes (28): AGPAT5, ANAPC1, ANKRD11, AP4B1, BRWD1, CCM2L, GIMAP2, GXYLT1, IBA57, ITGBL1, LENG1, MAP1LC3A, MIER3, MTAP, N4BP2, PPP1R9A, RBPMS, RIMS1, SDF4, SMURF2, STOX2, SYNE1, SYT7, TBCEL, TMEM67, TTC39B, ZKSCAN2, ZNF490

Column: NIHMS377161-supplement-14.pdf-419-USP37
Genes (21): BCLAF3, CCDC102A, DST, FAXC, HECW2, IGDCC3, KIF16B, KIF26A, PRSS27, RALGPS2, RBBP6, RHBDD2, SDK2, SFXN1, STUM, SYNPO2, TTYH2, VEPH1, ZDHHC24, ZNF471, ZNF707

Column: NIHMS377161-supplement-14.pdf-420-LOC283174
Genes (22): ADAMTS10, ARSB, CEP126, CLEC2L, CTTNBP2, EBF1, EPPK1, ERVH48-1, HM13, MACC1, MROH8, NDUFC1, NDUFS8, NIPAL1, NSMAF, RNF213, SAP30L, SERAC1, SLC60A2, SPEG, UGP2, ZNF696

Column: NIHMS377161-supplement-14.pdf-421-PPP1R3F
Genes (23): ADGRD1, AOPEP, ATXN7L1, CALHM5, CCNL2, CDK13, DSEL, HNF4G, HS6ST3, JADE2, MASP1, MYORG, PCSK7, PELI1, PRR11, RSBN1L, RUNX2, SLC22A16, SLC25A29, SLC6A15, WNK3, YME1L1, ZNF530

Column: NIHMS377161-supplement-14.pdf-422-PGBD3
Genes (19): CCDC150, CCDC18, DCAF6, DCLK3, DNAH5, GFM1, HABP4, MTMR14, PELI1, SAMD15, SNORC, STYXL1, TMEM132C, WIPF3, ZFYVE28, ZNF461, ZNF552, ZNF608, ZSWIM5

Column: NIHMS377161-supplement-14.pdf-423-Unnamed_1
Genes (18): ARSD, CEP85L, COL3A1, EPS15L1, GGACT, HELZ2, KIRREL1, KRR1, LIMCH1, MED17, PHYKPL, PRDM16, RALGAPA2, SIK1, SNX25, SYT9, ZDHHC11, ZNF3

Column: NIHMS377161-supplement-14.pdf-424-NSFL1C
Genes (16): ABHD1, ADAM33, ANAPC4, ANK2, ARHGAP8, ATG16L1, CDC50A, CRB3, CTSS, LIN37, MEGF10, PCYT1B, RBM11, TP73, XYLT1, ZNF771

Column: NIHMS377161-supplement-14.pdf-425-C20orf134
Genes (21): ABTB2, ANKRD34A, BMP2K, CELF4, COL20A1, HIF3A, LINGO2, LRFN2, LRRFIP2, MREG, MYEF2, OCIAD1, PROCA1, PROK2, RABGAP1L, SLITRK4, SPIB, TRABD, VWA5B2, XRCC5, ZNF596

Column: NIHMS377161-supplement-14.pdf-426-Unnamed_1
Genes (22): C6orf118, CCNB2, CDH23, COG6, COX4I2, DDX11, DNAJC5B, DSEL, FBXO3, FLT1, KIF13A, KLC1, LRRC55, MAGI1, NRK, SALL3, SYT8, TEX15, TLN1, TRIM69, UBE2G2, ZIK1

Column: NIHMS377161-supplement-14.pdf-427-ZNF815
Genes (14): BPTF, DPPA4, HDAC10, KCNA7, LMBRD2, LPIN3, NADSYN1, PITPNM2, PRR29, SRGAP3, SYTL2, TMED8, TMPRSS6, ZNF853

Column: NIHMS377161-supplement-14.pdf-428-031
Genes (16): ARHGEF28, BCL2L12, CFAP58, CNOT7, DEPDC1B, KRTCAP2, MBNL1, NABP1, PDZD2, PPP4R4, PRPF40A, QRSL1, TMEM134, TRPM3, ZFR2, ZMIZ1

Column: NIHMS377161-supplement-14.pdf-429-LOC96610
Genes (13): BIVM, BLTP3A, GRIN3A, GTF3C5, INTS4, KCTD16, ODAD1, RUFY2, SCFD1, SELENBP1, SLAIN2, ST7L, STRBP

Column: NIHMS377161-supplement-14.pdf-430-KRCC1
Genes (12): ANKRD44, C20orf204, CFAP61, MTBP, POLN, PSMG4, RASSF6, RUFY1, SULT1A4, TBC1D28, TEX264, WDR97

Column: NIHMS377161-supplement-14.pdf-431-TSPAN32
Genes (18): ABRAXAS1, CDADC1, CDK5RAP2, CFL2, CMYA5, CWF19L1, CYBB, DCTN4, HERC4, HMGCLL1, INPP5D, KRTAP1-5, LRRC8A, NAV1, PTPN5, SLC4A11, TEX11, TMEM43

Column: NIHMS377161-supplement-14.pdf-432-Unnamed_1
Genes (17): C1RL, CDH26, CGA, EFCAB6, EHD4, HAUS6, HNRNPM, KLK9, MARVELD3, PFDN6, PNPLA5, REXO2, SIPA1L2, TAB1, TOR4A, TRIM54, XRN1

Column: NIHMS377161-supplement-14.pdf-433-Unnamed_1
Genes (16): C6orf163, CCDC85A, CD99L2, EBF4, EFCAB6, FAM135A, HHLA1, HYPK, LARP1B, NAALAD2, POLH, PTPRA, RIF1, RTF2, TNRC6A, TRMT1L

Column: NIHMS377161-supplement-14.pdf-434-OBP2B
Genes (18): ADAM33, ANKRD24, ARHGEF26, C11orf86, CADPS, CASZ1, COL26A1, CXXC5, KIAA0825, LRRC74A, MTPAP, MYH7B, NAV1, NYAP2, PPM1H, REXO1, SRGAP1, TOLLIP

Column: NIHMS377161-supplement-14.pdf-435-Unnamed_1
Genes (14): ABHD16B, CPAP, EML2, ENOX2, ESPN, GJD4, HACD3, KCNT2, PPP1R9A, RASL11B, SCUBE1, STYXL1, TM6SF2, VWF

Column: NIHMS377161-supplement-14.pdf-436-Unnamed_1
Genes (10): ARHGEF12, KCNIP3, LDB3, MAP1LC3B2, OTOP2, PPP1R12C, REG3G, RTCB, SLC2A13, TNFRSF10C

Column: NIHMS377161-supplement-14.pdf-437-Unnamed_1
Genes (12): ERBB2, FLT4, GATAD2A, GPR85, KIF26A, NIN, SLAMF7, SLC6A20, STOX2, TRD, TRPS1, TTLL9

Column: NIHMS377161-supplement-14.pdf-438-RGMA
Genes (13): ANKRD60, ANPEP, EME1, GALNT13, GCNT7, IL17F, KLK15, NUTM2F, NYX, PROKR2, SARDH, SAV1, SUN5

Column: NIHMS377161-supplement-14.pdf-439-SCAMP5
Genes (14): ANO2, ATE1, BCORL1, CDC14B, CNTROB, EMSY, FANCM, HEMK2, NDC1, NT5DC3, SARDH, TMEM106A, TMEM168, ZNF71

Column: NIHMS377161-supplement-14.pdf-440-ATP2B2
Genes (10): ADARB1, CACNG8, FBXO5, KLHL31, KRTAP1-3, NLN, OR51B5, POC1A, TRPM6, ZFP1

Column: NIHMS377161-supplement-14.pdf-441-Unnamed_1
Genes (22): BCDIN3D, C19orf47, CMBL, COL12A1, COP1, DBH, DSCAML1, ENTPD6, FAM204A, H2BW2, KLK15, NDOR1, NHSL1, NOP53, PHRF1, PTGR3, RTF2, RUNX3, SNTG1, SPATA7, TC2N, TMEM200A

Column: NIHMS377161-supplement-14.pdf-442-BBS7
Genes (24): BICDL2, CALCOCO2, CMTM8, CYYR1, ETV6, FAM169A, GINS4, JADE1, LIN9, LIX1L, MAP3K2, MUC4, NACC1, NUDT16, NXPE3, PABIR1, PDE12, PRAG1, RBFOX1, REEP3, TAF4B, THBS1, UNKL, WDR89

Column: NIHMS377161-supplement-14.pdf-443-MAN2A1
Genes (20): BDH2, ESCO2, HIVEP3, HOOK3, KRTCAP3, MAML2, MARVELD2, METTL21A, PARD6B, PIGM, PPP1R1A, RHOJ, SEC22C, SYNPO, TAF3, TMEM209, TYW5, ZFP82, ZNF25, ZNF92

Column: NIHMS377161-supplement-14.pdf-444-TP53RK
Genes (21): ATAD2, BMP8B, CBLN3, DCP2, ERCC4, FBXW2, GMEB1, HCFC2, IKBIP, KSR1, MAP3K2, NRDE2, OSTM1, PACRGL, QSOX2, RDH13, RNF125, SACK1F, TMEM92, ZNF397, ZNF561

Column: NIHMS377161-supplement-14.pdf-445-EIF5A2
Genes (25): ABCA9, ASPNAT, B4GALT6, CCDC117, DNAJC3, EIF5A2, ELAPOR2, FBN1, FKBP14, FUNDC1, GANC, GIMAP8, LRCH3, NOXO1, PCGF5, RMDN2, RPS15A, RUFY2, SETDB2, SLC41A2, SRSF3, TRMT10B, UBXN2A, VASH2, ZBTB20

Column: NIHMS377161-supplement-14.pdf-446-Unnamed_1
Genes (22): ADAMTS5, APOOL, ARID5B, CIBAR1, GGCX, GSTA4, GSTCD, GXYLT2, HAPLN4, IRS1, MGA, MYO7B, NPHP3, NUDT19, PELI3, PJVK, RSRC1, SAXO4, SGO2, SPOCD1, TANGO2, TTC9B

Column: NIHMS377161-supplement-14.pdf-447-Unnamed_1
Genes (22): AMER2, CPEB2, DCLRE1C, DISP1, FAM131C, FBXL4, HNRNPC, HRCT1, KIAA1549L, MAML2, PTAR1, RBMS2, RHOJ, RNF217, SMAD5, SNX22, SPTY2D1, TOR1AIP2, USHBP1, VSTM4, WDR44, ZBTB10

Column: NIHMS377161-supplement-14.pdf-448-CDKL1
Genes (19): APCDD1L, CTC1, DEPDC1, ESCO2, GAPVD1, GNRH1, MCEMP1, NUMA1, PACRGL, PIGM, RALGAPA1, RBMS2, SEPSECS, SLC8A1, SLF2, SPINT1, TMF1, ZNF141, ZNF280C

Column: NIHMS377161-supplement-14.pdf-449-SSTR1
Genes (18): AIMP1, CASZ1, CCDC138, DDR2, ELP2, ESCO1, HDLBP, PGGT1B, PTOV1, PURG, RGPD2, SAMD9L, THAP6, TMEM151A, VPS41, ZEB2, ZMYM5, ZNF493

Column: NIHMS377161-supplement-14.pdf-450-LOC643783
Genes (21): ANKRD44, CACNA1B, CRIP3, DHFR2, HFE, HOXA7, MASP1, MTFMT, PACSIN3, PLA2R1, PPIA, PRDM1, SH3KBP1, SLC25A16, SRL, TMTC2, TRAF4, VPS53, ZFP3, ZIK1, ZNF229

Column: NIHMS377161-supplement-14.pdf-451-081
Genes (22): C9orf85, CHD1, CNEP1R1, COX15, CREBBP, FMNL2, HMCN2, JSRP1, KCTD11, LIN54, LIPH, MXRA7, NSL1, PHTF1, PIK3C2A, PLD4, RGL4, SP5, STON2, TMEM184A, VPS53, ZNF182

Column: NIHMS377161-supplement-14.pdf-452-Unnamed_1
Genes (14): ANKS6, CEP126, COPZ2, GPR161, GRIP1, HMCN1, HMCN2, MARVELD2, PLA2G4F, QNG1, UGT3A1, VTI1A, XPO1, ZNF688

Column: NIHMS377161-supplement-14.pdf-453-Unnamed_0
Genes (17): ASB12, DAB2IP, FAT3, LCORL, LMNTD2, LYPD5, MYO19, PLPP4, PSMF1, PUM2, RAB12, RASSF8, RCOR2, RHPN1, SFR1, XAGE3, ZNF74

Column: NIHMS377161-supplement-14.pdf-454-TRNP1
Genes (17): ABLIM2, ACVR2B, CDH11, CPXM2, EPG5, GALNT5, GANC, HERPUD2, HMGB2, KDF1, LIX1, LRIG1, MEAK7, NTNG1, PHLDB3, TUT7, ZNF91

Column: NIHMS377161-supplement-14.pdf-455-SSFA2
Genes (20): ADGRL3, CD2AP, CFAP91, GARIN1B, HTR7, IKBIP, ITCH, MOCS2, NFATC4, PLEKHG4B, PPM1E, PROCA1, RBBP8NL, RNF130, SHH, SLC31A1, SP4, TADA2B, TRIM32, ZNF628

Column: NIHMS377161-supplement-14.pdf-456-Unnamed_1
Genes (15): ANO4, CDKN2B, CEP126, CTLA4, GALNT15, HDAC7, MMAA, PDE1C, PPM1L, PTPN5, RIMKLA, RNF175, SYCP2L, TMEM176B, ZNF324B

Column: NIHMS377161-supplement-14.pdf-457-PRPF40A
Genes (16): ARSA, BAHCC1, CCDC183, CFAP95, DEGS2, FAAP20, FAH, LARP6, PPP2R2A, SALL4, SCLT1, SSC4D, ZBTB38, ZDHHC3, ZNF366, ZNF439

Column: NIHMS377161-supplement-14.pdf-458-592
Genes (12): AQP2, C8orf48, IQCF6, KIF14, MYO10, PIGM, RIF1, RNF151, RPA1, RTF2, TPD52, ZNF667

Column: NIHMS377161-supplement-14.pdf-459-WWC1
Genes (10): ADAT2, AMMECR1, CCDC50, CCDC78, GALNT1, MNT, PHPT1, SCFD2, TEPSIN, TTC16

Column: NIHMS377161-supplement-14.pdf-460-LOC650794
Genes (13): ARMC8, DHX30, IL40, IPO5, IQCF3, KIN, L1TD1, LRRC34, MEX3A, RAD52, TEX29, TRIM62, VTI1A

Column: NIHMS377161-supplement-14.pdf-461-Unnamed_1
Genes (11): ACP3, AGTPBP1, AP1S3, BEST3, FBXL4, FBXO10, HGD, IL34, LTBP3, MYBL1, TOM1L2

Column: NIHMS377161-supplement-14.pdf-462-GALNT5
Genes (12): ADAMTSL1, DNAJB8, DYNC2I2, INTS9, LRRC71, NEK10, NFRKB, RAB4B, SLC5A11, SORBS2, SUN5, ZDHHC1

Column: NIHMS377161-supplement-14.pdf-463-HKDC1
Genes (19): ADAMTS6, ADD2, B3GNT8, CCDC152, COLGALT2, EIF3B, F7, HHIP, HKDC1, PDCL2, RAB20, RBBP4, SMCO3, SP100, SP8, SPATA6L, TOP2A, TSHR, ZFPM1

Column: NIHMS377161-supplement-14.pdf-464-Unnamed_1
Genes (7): CFAP96, CST3, FAM217A, GPR55, MYNN, NRXN1, PLEKHG5

Column: NIHMS377161-supplement-14.pdf-465-GHRL
Genes (9): AKNA, ASB14, CD48, CLDN6, MAGI2, SLC25A47, WWC2, XKR4, XPNPEP3

Column: NIHMS377161-supplement-14.pdf-466-Unnamed_1
Genes (7): C3orf22, CHCHD5, KRTAP10-12, LRRFIP1, NODAL, PID1, ZNF777

Column: NIHMS377161-supplement-14.pdf-467-KCTD6
Genes (16): ANTXR2, B4GALNT4, CHEK1, GATAD2B, MLKL, PGBD2, PLEKHA2, PLIN5, PSMC2, PWWP2B, RBP7, RPL35A, SIN3A, SP3, TBC1D8B, TMEM65

Column: NIHMS377161-supplement-14.pdf-468-KCTD6
Genes (14): ADAMTS16, B4GALNT4, BEND4, GATA5, PARP10, PCMTD1, PDE6B, PPP6R2, RBM12B, SEC22A, SLC6A19, TCEA2, TPM3, WNT7B

Column: NIHMS377161-supplement-14.pdf-469-Unnamed_1
Genes (14): ADSS1, ANKRD29, B4GALT3, CIMAP1B, DAZAP2, DNAJC21, GARNL3, GATA5, GLIPR1L1, KDM6A, MTG1, SLC6A18, SOX5, SPG7

Column: NIHMS377161-supplement-14.pdf-470-Unnamed_1
Genes (16): ARMH1, CLYBL, FGFBP3, H1-7, MGAT5B, MPP7, PGM2L1, PHLDB2, PRKAA2, RBMS3, SEZ6L2, SLC38A10, SLFN5, TGS1, UBN2, ZNF618

Column: NIHMS377161-supplement-14.pdf-471-Unnamed_0
Genes (22): ADPRH, BMPR2, CREBRF, CUL1, DBF4B, DDI2, EIF4E3, FBXO9, FRS2, IFT54, KLHL36, LRRC58, MICU3, NNT, OGFRL1, PRKAA2, RAB3IP, TNRC6B, TRERF1, TTC39C, UBASH3B, USP54

Column: NIHMS377161-supplement-14.pdf-472-C21orf58
Genes (22): ANKRD13C, CACNA1C, DORIP1, EPC1, ERLIN2, GABBR1, HEXIM2, JAKMIP1, MAP3K20, MSRB3, OPA3, POFUT4, QTMAN, RAP2B, SLC25A51, SLC37A2, SLC8A1, ULBP2, UTP23, ZNF296, ZNF430, ZNF747

Column: NIHMS377161-supplement-14.pdf-473-FLJ42291
Genes (11): CFAP184, IRF1, PHC3, PITPNC1, PTGS1, RAB39B, SLX9, WDR36, WDR89, ZNF148, ZNF524

Column: NIHMS377161-supplement-14.pdf-474-Unnamed_1
Genes (19): AARSD1, ATP11B, C2orf68, CCDC88A, DBF4B, DPY19L2, FMNL3, KANK1, MPP7, NCS1, OBSL1, PSMD7, PXMP4, REV3L, TRIM11, TRMT9B, VIRMA, ZNF100, ZNF207

Column: NIHMS377161-supplement-14.pdf-475-Unnamed_1
Genes (17): ACY1, AGBL5, AHNAK, C9orf85, LRRC28, MYLK3, NPHP1, OARD1, OTX1, PHF8, RAB3IP, RHOJ, SRSF8, UACA, UBXN2B, ZNF780A, ZSWIM9

Column: NIHMS377161-supplement-14.pdf-476-FLJ40125
Genes (21): ASPM, BRD4, C1GALT1C1, C2orf69, CELF4, FIBCD1, FIGN, IRS1, KLF12, MCM6, MGST1, NSUN7, REG4, RFTN2, RPS27L, SLC33A2, TM9SF1, TRIM50, UBE2E1, ZNF148, ZNF616

Column: NIHMS377161-supplement-14.pdf-477-Unnamed_1
Genes (12): ANKFY1, CIAO1, ITCH, KCNRG, NOS1, PANX2, PRDM8, RBBP4, SEC22C, SNAP29, ZNF404, ZNF786

Column: NIHMS377161-supplement-14.pdf-478-CPPED1
Genes (17): ABCC3, B3GAT2, CCDC88A, CDK15, CLDND1, CPNE9, FDX1, FUBP3, MARVELD3, MSI2, PDE1C, RDM1, RNF138, RTKN, YBEY, ZNF414, ZNF638

Column: NIHMS377161-supplement-14.pdf-479-Unnamed_1
Genes (13): CCDC40, CDH11, DGKZ, DLX6, ESYT2, MARVELD3, MMP28, SLC19A3, SLC60A1, SRSF12, THBS1, TRMT9B, ZNF710

Column: NIHMS377161-supplement-14.pdf-480-Unnamed_1
Genes (17): ATP8B3, BDNF, CEP152, DCBLD2, FAM133A, FBXL6, FLACC1, GPC2, IGFL1, LRRC8E, MKX, PTPRA, PXYLP1, RAB1A, RAPGEF6, SHROOM1, TICAM2

Column: NIHMS377161-supplement-14.pdf-481-ZNF708
Genes (13): CFAP65, GPR155, IL12RB1, ITGB6, MTUS1, NEGR1, PLEKHH2, PML, PROM2, RAB3GAP1, TRARG1, VWDE, ZRANB3

Column: NIHMS377161-supplement-14.pdf-482-LOC145837
Genes (12): CFLAR, DCUN1D3, LARP1, PYGO2, RALGAPA2, REXO2, SLC22A5, SLC30A7, SMC1A, TEPSIN, TMED9, TTC23L

Column: NIHMS377161-supplement-14.pdf-484-C11orf49
Genes (12): ADAM11, ARMH1, BCLAF1, ECHDC2, KBTBD8, KLC3, MTHFD1, RAB12, SERP2, TIRAP, TMEM151B, VASH1

Column: NIHMS377161-supplement-14.pdf-485-ADAMTSL1
Genes (9): ATP2A2, BBOF1, LYRM7, RTCB, SLC10A4, THNSL2, TTBK2, UBTF, ZEB1

Column: NIHMS377161-supplement-14.pdf-486-COMMD6
Genes (8): FBN3, HMGCS2, MSRA, RIF1, SEC14L1, TNRC6B, TPD52L3, ZNF81

Column: NIHMS377161-supplement-14.pdf-487-Unnamed_1
Genes (14): ACOXL, ATAD3C, CHLSN, CSNK1A1, DNASE1, ERGIC2, IFT80, PFKP, PPP1R3C, RORA, SLC2A9, SYN2, TOM1L1, ZNF738

Column: NIHMS377161-supplement-14.pdf-488-Unnamed_1
Genes (9): AFMID, CACTIN, DPPA2, EMG1, LYLDT1, PRKAA2, TMC5, TOR1AIP1, UFSP1

Column: NIHMS377161-supplement-14.pdf-489-PKD1P1
Genes (9): CBS, IL20RA, KCTD4, KIRREL3, NDUFB2, PGA3, SLC6A15, UBASH3B, ZNF546

Column: NIHMS377161-supplement-14.pdf-491-TOR1AIP2
Genes (10): CDC42BPA, CDRT15, DAB2, GINS4, NOTCH4, OTULIN, PCGF2, RASGRP4, TBX5, TTC23

Column: NIHMS377161-supplement-14.pdf-492-CASR
Genes (8): ANO6, CDRT15L2, CHLSN, FGFR2, FSTL1, ITSN2, KRTAP19-3, RORA

Column: NIHMS377161-supplement-14.pdf-495-RNASEH1
Genes (13): ARHGAP30, CHRNB2, FBXL22, GK5, HR, KLHL27, LARP7, MACO1, MIB2, NEDD4L, TCEA2, TMEM39A, WFIKKN2

Column: NIHMS377161-supplement-14.pdf-496-Unnamed_0
Genes (7): AFG2A, IGF2BP1, LSM11, MICALL2, NEIL1, NUDT10, SPATC1

Column: NIHMS377161-supplement-14.pdf-497-WIPF3
Genes (15): ARHGAP21, BCAP29, BOLA2, DOCK1, FOXD3, HMCN2, HSPD1, KLHL23, PRKD2, RFTN2, RUNDC3B, SCARF2, TCAIM, ZNF320, ZNF326

Column: NIHMS377161-supplement-14.pdf-498-Unnamed_1
Genes (13): CARNMT1, CAVIN4, INKA2, MIS18BP1, MSS51, OGFOD1, PGAP1, RHEB, RIF1, SLC16A7, SLC8A1, ZNF250, ZNF738

Column: NIHMS377161-supplement-14.pdf-499-APOL6
Genes (22): ARID5B, BMPER, DPP7, DRAM1, FDFT1, GRK4, IGIP, LIN7B, LMO4, MDM4, MIX23, MKX, MYO5A, PTPN2, RHOV, SHROOM1, SLC16A11, TCEA3, VMO1, XG, ZDHHC21, ZNF814

Column: NIHMS377161-supplement-14.pdf-500-Unnamed_1
Genes (20): ABHD4, ANKRD18A, ARAP1, ASPH, CBX5, CCNE1, CGAS, CHSY3, FBXL17, GCNT7, ITGA8, KIDINS220, KRABD5, LRRC7, LRRC8B, PHF11, SAMD8, SFXN5, SYTL5, TRIM45

Column: NIHMS377161-supplement-14.pdf-501-Unnamed_0
Genes (17): ATXN1, BCL6B, BHMT2, DLX1, GPATCH2, GRIK4, HDAC2, LRR1, MEIS1, METTL3, NBPF11, OTX2, PAQR7, PROX1, SREK1, TNRC18, TSPAN16

Column: NIHMS377161-supplement-14.pdf-502-Unnamed_0
Genes (14): AFG2A, CCBE1, CELF2, DGKG, DNAH14, FBXO45, GABRB2, HECTD1, MATR3, METTL15, THUMPD3, TMED5, TMEM64, TNRC6C

Column: NIHMS377161-supplement-14.pdf-503-MYADML2
Genes (16): C3orf70, C6orf163, CLNS1A, EID2B, G3BP1, GSTA1, MRE11, PDE4A, QPRT, RALGPS2, TDRP, TRAFD1, TTC9B, ZFP90, ZNF567, ZNF600

Column: NIHMS377161-supplement-14.pdf-504-Unnamed_0
Genes (20): ABCC3, ABTB1, AKIP1, CHST13, EIF3B, EVI5L, FAM161A, FANCD2, FGD2, FKBP15, GATAD1, GPR137C, KISS1R, SLC9A9, STAM2, TFDP1, TTLL11, YBEY, ZNF254, ZNF814

Column: NIHMS377161-supplement-14.pdf-505-Unnamed_1
Genes (14): CASR, ELF2, EML6, KLHL8, LMO7, MAML3, MMAA, PIGB, SLC30A1, SYNE2, TMC8, TMEM198, ZFHX3, ZNF540

Column: NIHMS377161-supplement-14.pdf-506-Unnamed_0
Genes (10): DCLRE1C, FIGN, KCP, NASP, PAQR5, PER1, RASGEF1A, SERPINB9, ZNF253, ZNF678

Column: NIHMS377161-supplement-14.pdf-507-SBF2
Genes (13): CACNA1C, CDK6, CNIH4, DLX6, IDH1, IRS1, MIGA1, MKLN1, NXPE3, RBM43, SGMS2, TBX1, XIAP

Column: NIHMS377161-supplement-14.pdf-508-MOBKL2C
Genes (12): ACTA2, CABP7, CDK5RAP2, CEP57L1, DNAI3, FLCN, GLI4, HECW2, NFAM1, SGMS2, TSLIG2, ZFP42

Column: NIHMS377161-supplement-14.pdf-509-UTS2D
Genes (14): ALS2CL, C1QTNF12, GAD2, GPC3, HIVEP2, MECOM, MKNK1, OSTM1, RBM27, SAMM50, SGK3, SMYD2, XKR6, ZBTB46

Column: NIHMS377161-supplement-14.pdf-510-Unnamed_1
Genes (11): AUTS2, CPM, ELAPOR1, FOXL1, LMOD3, NEGR1, PDE7B, SEZ6, TNPO1, USP49, ZNF418

Column: NIHMS377161-supplement-14.pdf-511-Unnamed_1
Genes (12): ADH1B, CCDC150, CFAP95, MBTD1, MSI2, NXPE3, PDE1C, RHOJ, SH3RF2, TPGS1, UBE3C, ZDHHC21

Column: NIHMS377161-supplement-14.pdf-512-NSD1
Genes (10): CHD9, FGFR1OP2, GATA4, NDUFB1, NFASC, PRODH2, SALL3, SPACA3, TRIOBP, ZNF827

Column: NIHMS377161-supplement-14.pdf-513-TMEM132E
Genes (16): AHDC1, CCBE1, CFAP100, DDAH1, EPHA10, GALNT13, MUC20, NMNAT3, PTPN13, PYDC1, SCAF4, SLX9, TEAD2, ZNF483, ZNF599, ZNF70

Column: NIHMS377161-supplement-14.pdf-514-UNC5A
Genes (11): APOBEC3F, ARL17A, CCDC80, CIMAP1B, FRAS1, SLC41A2, SUSD3, TMEM37, TNRC6A, UBLCP1, ZCWPW2

Column: NIHMS377161-supplement-14.pdf-515-Unnamed_1
Genes (15): AFF3, CBR4, FBLL1, HACD4, SFTA2, SLFN5, STX6, SYK, SYNE1, VSTM4, WDR89, ZNF182, ZNF462, ZNF594, ZNF653

Column: NIHMS377161-supplement-14.pdf-516-Unnamed_1
Genes (19): APLN, DNAJC22, DTWD1, GLIS1, HYCC1, KMT2A, MGAT3, MKLN1, PEX11G, RAB37, RPLP1, SEMA3A, SSNA1, UBR3, USP49, ZFAND4, ZNF518A, ZNF793, ZRANB3

Column: NIHMS377161-supplement-14.pdf-517-Unnamed_1
Genes (16): ANKRD9, C18orf54, ELAPOR2, GTF2H5, IFNLR1, KLRG2, LYNX1, MYO3A, PARVG, PELI3, REXO1, ROS1, SOBP, SREK1, SYT6, WNK4

Column: NIHMS377161-supplement-14.pdf-518-PLAC2
Genes (18): ARF1, ARMC8, ASXL1, ERLEC1, KIF23, MMD, PANX2, PSMD7, SLC12A3, SLC1A4, SPECC1, SYVN1, TTC17, VPS33A, ZDHHC1, ZFC3H1, ZNF224, ZNF625

Column: NIHMS377161-supplement-14.pdf-519-Unnamed_1
Genes (14): CYCS, GPR26, KCNQ5, KIAA1549L, KY, MALSU1, MED13, MYO1G, OTULINL, QSER1, RNF207, TARS3, TKFC, ZNF850

Column: NIHMS377161-supplement-14.pdf-520-RASL10B
Genes (14): AMER3, BRWD3, CAMSAP1, CYP4F22, DMRTA1, GLRB, IGLON5, MEX3D, NPNT, PPARA, SEMA6D, TCOF1, TMIGD2, ZNF138

Column: NIHMS377161-supplement-14.pdf-522-Unnamed_0
Genes (23): BEST4, C15orf40, CFAP53, CHD1L, CORO6, DSEL, EYA3, HAX1, HBEGF, KLK8, MFAP3, MRS2, NEXN, PABIR3, PXK, RBBP4, SEMA3A, SLC39A13, TMEM106A, TNRC18, TTC39C, TTLL12, ZDHHC11

Column: NIHMS377161-supplement-14.pdf-523-RBBP6
Genes (25): ACKR5, BRSK1, BSND, CCDC185, CLDN19, COBL, GARIN4, HIPK1, KCNE4, KLHL40, LACTB, MAN1A2, MEGF11, RDH10, RHBDL2, SLC25A43, SRSF12, TIGD4, TIRAP, TMEM266, TMEM74, TRIOBP, WFDC9, ZDHHC15, ZNF333

Column: NIHMS377161-supplement-14.pdf-524-RTP3
Genes (28): ABRA, ACACB, ARL11, C6orf141, CACNA2D4, CARD16, CASP1, CATSPER2, CCDC32, DHH, DTD1, DUSP19, FGF1, IL11RA, JAK1, KLHDC1, KNL1, LRRC7, MYO18B, NAV3, NETO1, NMNAT2, SPEF2, SPRR4, TRIML2, USP28, ZNF101, ZNF626

Column: NIHMS377161-supplement-14.pdf-525-ST7L
Genes (28): AKNAD1, AMER1, B4GALNT2, C2orf15, CABP4, CACNG6, CIB3, HELB, HS6ST2, KCNG3, KCNH8, KLF14, LIN9, MMEL1, NLRP6, PDE8A, PNN, RTL3, SEC62, SIGLEC10, SLC25A27, SLC26A1, SNX18, TLR4, TMEM67, ZIC5, ZNF547, ZNF619

Column: NIHMS377161-supplement-14.pdf-526-ZNF114
Genes (27): ASB10, ASB11, B3GNT7, C5orf24, CCDC27, CFAP161, DNAH6, DSG2, GATA4, H1-8, ITGB1, KBTBD6, LACC1, PLXNA3, PTK6, SDCCAG8, SLFN5, STK38, SVEP1, TAC4, TC2N, TIGD1, WDR62, WFDC10B, WNT9B, ZMYM6, ZNF114

Column: NIHMS377161-supplement-14.pdf-527-SNX13
Genes (28): ADAMTS19, ARID2, BRWD1, BRWD3, BTBD9, CCDC13, CEP19, CNOT6L, COX6B2, DEPDC4, FAM117B, FBXL18, KCNA6, LHX4, LRRN4, NEGR1, NFX1, RASEF, RHBDL3, RNFT2, SEPSECS, SH2D1B, STOX1, UMODL1, ZNF41, ZNF441, ZNF583, ZNF75D

Column: NIHMS377161-supplement-14.pdf-528-C17orf69
Genes (22): ASB14, ATL2, CCDC150, CFAP47, DDAH1, FOXC1, HFE, IFNE, KRT74, LMX1A, MBNL2, PALM2AKAP2, PAX1, SALL3, TAF5, TAPBP, THRSP, TMEM145, TMEM171, TMIE, ZNF354B, ZNF491

Column: NIHMS377161-supplement-14.pdf-529-TRIM43
Genes (26): ARK2N, C21orf58, CBR4, CDYL2, CEP89, CHRM3, DCBLD1, ENAH, FAM227B, FRMD5, HDX, HUS1B, ITGB1, LRRC43, MCRIP2, METTL21A, PHF21B, PPARGC1B, PRPF38A, RNF152, RTP1, SPATA25, TCEANC, TIPRL, ZC3HAV1L, ZNF569
